Source: Rummagene, which extracts columns of genes from supplementary tables. Genes are given as human symbols even where the study used another organism, and not in the table's order.

Genes (5): KRT17, KRT6B, KRT6A, KRT16, KRT6C
Column: BJD-187-392-s002.docx-1-Mutated_gene
Caption: primer pairs spanning the entire coding sequence of KRT17, PSEN, PSENEN and NCSTN (Table **S1**)  Figure S1 Hidradenitis suppurativa questionnaire. Table S1 Primers used for direct sequencing. Table S2 Mutated genes in patients with hidradenitis suppurativa and pachyonychia congenita  Click here for additional data file

Paper: PMC9796395
